Paper: PMC10802014
Source: Rummagene, which extracts columns of genes from supplementary tables. Genes are given as human symbols even where the study used another organism, and not in the table's order.

Column: 40104_2023_977_MOESM1_ESM.docx-2-Gene1
Genes (15): SOD1, TTPA, CAT, GAPDH, IFNG, BCO1, GPX1, GSR, NFE2L2, GPX2, TNF, HMOX1, SOD2, SOD3, NOX4
